Paper: PMC10122348
Source: Rummagene, which extracts columns of genes from supplementary tables. Genes are given as human symbols even where the study used another organism, and not in the table's order.

Column: 12864_2022_8994_MOESM1_ESM.xlsx-Supplementary_Table_S3-Unnamed_3
Caption: RNA-seq data from eight porcine small intestinal epithelial cell samples is shown in Table **1**  Additional file 1: Table S1. Summary of circRNAs identified in eight samples. Table S2. The counts of the back-spliced junction read of 8 samples were normalized as the spliced reads per billion mapping (SRPBM). Table S3. Differentially expressed circRNAs (DEC) between adhesive and non-adhesive group. Table S4. Significantly enriched GO terms of DE circRNA host genes between adhesive and non-adhesive group. Table S5. Predicted DE circRNA's miRNA binding sites. Table S6. Significantly enriched GO terms and KEGG pathways of DE genes between adhesive and non-adhesive group
Genes (256): ABCA1, ACACA, ACADM, ACBD3, ACOT4, ADCY9, ADIPOR2, AGL, AMOTL1, ANKRD12, AP1G1, API5, ARF1, ARHGAP20, ARHGAP21, ARID3B, ARRB1, ASXL2, ATAD5, ATP13A3, ATP8B1, ATP9B, ATRNL1, ATRX, ATXN2, AVL9, BANP, BAZ2B, BIN2, BMP2K, BMPR1B, BTNL2, C4BPA, CACNB2, CACUL1, CAMSAP2, CAPN7, CARF, CCDC150, CCDC186, CCDC30, CD2AP, CDC14A, CDK8, CENPC, CEP164, CEP295, CIBAR1, CIZ1, CMPK1, COBLL1, COG3, COL12A1, COL5A1, CPQ, CREBBP, CSNK1G3, DCP1B, DENND1B, DENND5B, DIP2A, DIS3L2, DLC1, DMD, DOCK7, DPP8, EFNB2, EHBP1, EIF2AK2, EML1, EML4, EML5, ENTPD5, EPS15, ERBIN, ERMP1, EVI5, EZH1, FANCD2, FBXO28, FBXW4, FCHO2, FLVCR2, FMNL2, G3BP1, GATAD2A, GLI3, GOLGA4, GOLGB1, GOLPH3L, GOT2, GTF2E2, HACL1, HADH, HERC4, HERC6, HNF1B, HNF4G, HUWE1, IBTK, IDH1, IL6ST, IRAK3, ITIH5, ITPR1, ITSN1, KAT14, KDM4B, KIF1B, KIF5B, KMT2E, LARP4, LMBRD1, LMO7, LMTK2, LPAR1, LRBA, LSM14A, MAP3K4, MAP4K3, MAPK1, MARCHF7, MGAM2, MGAT4A, MKNK1, MLH1, MLLT10, MMUT, MON2, MORC3, MOSPD2, MT3, MTMR1, MYO1D, NAA35, NARS1, NAV2, NDFIP2, NFAT5, NFATC3, NID2, NOX5, NPAS2, NSD3, NT5C2, NUCKS1, NUP153, PAFAH1B1, PAPOLA, PARP16, PBX1, PCYT1A, PDS5A, PGAM5, PHC3, PHF10, PIAS1, PNPT1, POF1B, PPA2, PPIG, PPM1G, PPP1R12A, PRDM2, PRKCA, PRKRIP1, PSME4, PUS7, QRICH1, RAB3GAP2, RABEP1, RABGAP1, RAD51, RALGAPA1, RAVER2, RCOR1, RFX7, RIGI, RNF149, RUFY2, SAE1, SBF2, SEC22A, SEC24A, SECISBP2, SEMA3F, SETD5, SIN3A, SLAIN2, SLC12A6, SLC26A11, SLC35F2, SLC37A3, SLC39A9, SLF2, SMARCA5, SMARCC1, SMG1, SMURF2, SNRK, SON, SORBS1, ST7L, STAG1, STK38, STK39, STRADB, SUSD1, SYNE2, TAMM41, TBL1XR1, TCERG1, TERF2, TJP1, TLK2, TNIP1, TOMM20, TOMM70, TPR, TPST2, TRPM6, TRPM7, TTBK2, TTC1, TTC17, UBE3C, UBN2, UBXN8, UGGT1, ULK2, ULK4, USP14, USP47, USP6NL, UVRAG, VEZT, VIRMA, VPS13B, VPS26A, VPS4B, VRK1, VWA8, WAC, WAPL, WDR27, WHAMM, WWC1, WWP1, XPO6, XRCC5, ZCCHC2, ZEB1, ZNF407, ZNF638, ZNF713, ZNF827
